Paper: PMC9340002
Source: Rummagene, which extracts columns of genes from supplementary tables. Genes are given as human symbols even where the study used another organism, and not in the table's order.

Column: jmedgenet-2020-107572supp003.xlsx-Variants-Supplementary_table_2_Variants_in_candidate_genes
Genes (5): RIF1, ANKRD11, UBQLN3, SYNJ2, AHNAK
